Paper: PMC12906151
Gene lists read by software from the paper's tables and supplementary files (Rummagene). Names were converted to human gene symbols, whatever the organism studied; row order is not kept.

Column: thnov16p4427s4.xls-Sheet1-Regulatory_enzymes_of_histone_lactylation
Genes (8): KAT8 AARS2 SIRT3 HDAC1 KAT5 ATAT1 HDAC2 HDAC3

Column: thnov16p4427s5.xls-Sheet1-Late-stage_autophagy-related_genes
Genes (26): ATG16L1 TFE3 ATG12 DCTN1 SNAP29 EPG5 LAMP2 UVRAG VPS39 TFEB BIRC6 VPS16 YKT6 VPS11 VPS33A LRSAM1 KIF5B ATG5 VPS18 LAMP1 VAMP8 RUBCNL STX17 VPS41 VMP1 PLEKHM1
